Paper: PMC2876079
Gene lists read by software from the paper's tables and supplementary files (Rummagene). Names were converted to human gene symbols, whatever the organism studied; row order is not kept.

Column: 1471-2407-10-165-S1.XLS-UP_in_EPI-Unnamed_1
Caption: to determine the proportion of genes expressed in common between both tissue types (Figure **1**)  Additional file 1List of genes significantly overexpressed in epithelial tissues as compared to stromal tissues. This table lists 194 genes whose expression is significantly greater in epithelial cells than in stromal cells. Significance was measured by Bayesian paired t-test (using Cyber-T software) and this table is an extended version of Table 2 which ended at p < 10-5  Click here for file
Genes (166): HOXA9, KCNN2, ACP3, ENTREP1, MICAL2, NANS, KCNS3, MCCC2, FOSB, LPAR2, KRT18, TTLL12, CDK19, ENOSF1, ABCC4, MARCKSL1, AZGP1, TM4SF1, GOLM1, ELL3, CSGALNACT1, PLA1A, RPL36, IRX4, CDK10, TMC5, SMCO4, ESRP2, TRIB3, TMED3, PPM1H, HPN, CLDN8, BACE2, RETREG2, STEAP1, EGR1, PRR15L, EFNA1, HGD, TRIB1, GRHL2, TPD52, COL9A2, SLC39A6, APMAP, SEC23B, ANXA3, IQGAP2, GALNT3, MYO5C, GMDS, EPCAM, SHTN1, WWC1, SPOCK1, ADGRG1, FAM174B, KIF5C, FAM111A, MLPH, KCNN4, PTPRF, FBP1, ELF3, FNBP1L, TRPV6, ALCAM, CNDP2, OAZ3, FXYD3, DDAH1, C1orf115, STAP2, C1orf116, SOX4, NKX3-1, PDLIM5, SLC19A1, KLK2, SH3BP4, TNFSF10, CACNA1D, BBS4, NDRG1, DHCR24, MSMB, MYRIP, SLC4A4, SORD, AGR2, RTN1, MYO6, P4HB, TSPAN8, ERG, ACSL3, PPP2R2A, STK39, MYBPC1, NFIB, GLO1, GGT1, DSG2, SEMA3F, SPINT2, CLCN3, UAP1, GFPT1, FKBP11, H2AC25, YIPF1, H2BC5, EPS8L1, EPS8L2, KLK3, GALNT7, GREB1, DSP, GDF15, NEDD4L, ARHGAP8, TFF1, SPON2, MB, ATP2C1, FGFR3, SLC7A1, AMD1, FAT1, RBM47, ATP6V0E2, SFN, ENTPD6, HES1, ATP2C2, ATP8A1, DPP4, DBI, TACSTD2, NUDT4, SYNGR2, TARP, NCAPD3, CREB3L1, NET1, APRT, GMPR, TMED9, SPDEF, H2AC18, UBE2J1, RDH11, RPS2, CDH1, TMSB15A, CD24, RAP1GAP, H2AC6, CUX2, ZNF432, TFAP2A, CANT1, ZNF350, WT1, AQP3

Column: 1471-2407-10-165.nxml--Gene_s
Caption: < 0.001, posterior probability of differential expression > 0.99. Shown in Tables 2 and **3**  Genes Expressed significantly higher in stromal cell samplesCXCL13ACTG2HEPHACTCCCL5NELL2CLURAB31SVILCOL14A1ASPAEFSPLNDFHLA-DQB1MYL9MYLKSPON1IGF1TCF8LGALS1STACKIAA0992COL6A3PCP4PLEKHC1HSPB8SCRG1FHL1RYR2SORBS1TPM2BEX1EDNRAMEIS1
Genes (8): WT1, EGR1, IGFBP3, GAPDH, FGF2, CCL5, GATA2, CXCL13

Column: 1471-2407-10-165.nxml--Gene_Symbol
Genes (34): SVIL, SPON1, CLU, ACTC1, CXCL13, STAC, COL6A3, BEX1, HLA-DQB1, RAB31, RYR2, EDNRA, ZEB1, TPM2, FERMT2, LGALS1, PLN, SCRG1, FHL1, SORBS1, HSPB8, PCP4, HEPH, CFD, NELL2, CCL5, ACTG2, ASPA, MYL9, MEIS1, IGF1, EFS, MYLK, COL14A1

Column: 1471-2407-10-165-S2.XLS-UP_in_Stroma-Unnamed_1
Caption: a "Present" call on all three samples from that tissue type. 6946 of the **2**  Additional file 2List of genes significantly overexpressed in stromal tissues as compared to epithelial tissues. This table lists 302 genes whose expression is significantly greater in stromal cells than in epithelial cells. Significance was measured by Bayesian paired t-test (using Cyber-T software) and this table is an extended version of Table 3 which ended at p < 10-5  Click here for file
Genes (263): RECQL, ADH5, CXCL9, TGFBI, COL4A2, PTGIS, PPP1R12B, DPT, HMGN4, COL4A3, MEF2C, MBNL1, RIMS3, SERPINB1, GPRASP1, CFD, ENPP2, MATN2, MEIS1, CLU, ACTG2, DDHD2, C3, HLA-DQB1, LMO3, TMEM127, TIMP3, ALDH1A2, SERPINF1, PTPRD, PTPRC, IGFBP3, KPNA3, ZFP36L1, TAGLN, SCHIP1, PTP4A2, IGF1, ARHGEF6, MYH6, HEPH, GRK5, ATP1B1, EFS, TOR1AIP1, FLNA, ATP1A2, ZCCHC24, SH3BGR, ASPA, NELL2, CDC42EP3, RGS2, MTR, SGCG, CLIC4, LDB3, CST7, SYNM, CHST15, COL4A1, C7, PPP1R12A, HSPB8, SCRG1, CDH10, MCAM, EDNRA, FHL2, RAB31, STOM, CAV2, PEG3, HIGD1A, POU2AF1, SPARCL1, SORBS1, CXCR4, MSRB2, FERMT2, PLS3, SHISAL1, PARVA, NACC2, RARRES2, ITSN1, SPON1, TMT1A, SULF1, OPA1, COL1A2, GSDME, FAM114A1, FYCO1, DKK3, DZIP1, ANXA2, STAC, JAM3, AHNAK2, TGFB1I1, FNBP1, CAV1, WFDC1, VWA5A, ZEB1, COL4A6, DNAJC15, TBL1X, LDHB, SLC47A1, CCR5, FLNC, LRRN3, KANK2, MXRA7, PALLD, PIP5K1C, EFEMP1, ITPR1, SVIL, SNAI2, CCL5, AOPEP, DCN, SERPING1, GNAZ, PELO, GZMA, PLA2G5, BDH2, COL16A1, PRKCA, CALD1, WIPF1, SSX2IP, APOBEC3G, MAL, ADAMTS5, TF, DES, RABGAP1L, AOC3, BTG3, CES1, CELF2, SH3BGRL, FN1, NID2, NR2F1, PDZRN4, EPAS1, TPM1, CHN1, C1S, PDGFC, ANGPT1, KCNJ8, PCP4, TRHDE, PRKAR2B, MYLK, SLC24A3, GBP2, OPTN, IL6ST, ACTA2, MAP1B, ACTC1, PLN, CALM1, HS3ST3A1, LAMB1, NID1, BEX1, LCP2, ALDH2, GZMK, DMD, CSRP1, PNMA1, OLFML1, PRKCB, PMP22, TRIM22, DST, NLRP1, KCNAB1, FHOD3, MEIS2, TPM2, RYR2, NEBL, ANK2, SP140L, MYH11, ECM2, GMFG, MYL9, MYOF, COL6A3, CSRP2, PPP2CB, LMOD1, COL3A1, TUBB6, CHGB, DPYSL2, PLCG2, RCAN2, ACTN1, EFEMP2, SEC23A, COL14A1, CAND2, GJA1, DPYSL3, BTN3A2, CRYAB, CXCL13, LGALS1, S100A4, RASL12, MICAL1, MAOB, TNS1, FXYD6, MGP, ADGRL1, FGFR2, PCOLCE2, KCNMA1, TRPC4, FHL1, CETN2, SPARC, TFPI, C1orf54, CHRDL1, MBNL2, BMP5, SNAP25, FBLN1, SERPINB9, VCL, HLA-DQA1, LAMA4, HLA-DPA1, CX3CR1, FZD7, ADA2, ATP2A2, ANP32E, RBPMS, ARMCX1, HACD1, PLPP3, GSTM3, OGN, EPB41L2, TMEM100, AKAP12, CCND2
